Paper: PMC6909953
Source: Rummagene, which extracts columns of genes from supplementary tables. Genes are given as human symbols even where the study used another organism, and not in the table's order.

Column: jcav10p6915.nxml--Gene
Caption: Table **3**  Differentially expressed genes of the UPR pathway between E-cig aerosol-treated and untreated NHOKs based on DNA microarray analysisBIP (GRP78)IRE1αXBP1PERKATF6αATF4CHOP
Genes (7): ATF4, ATF6, DDIT3, EIF2AK3, ERN1, HSPA5, XBP1
